Source: Rummagene, which extracts columns of genes from supplementary tables. Genes are given as human symbols even where the study used another organism, and not in the table's order.

Genes (6): C2, C3, C4A, C5, C6, C7
Column: 1472-6882-13-313.nxml--SEC_fraction
Caption: The RPHPLC fraction of E5PcF3 was further fractionated by SEC into seven fractions (C**1**)  Percentages of protein recovery yield and percentages of ACE inhibitory activity of the SEC fractionsC1C2C3C4C5C6C7Total

Paper: PMC3827828
